Paper: PMC9908615
Source: Rummagene, which extracts columns of genes from supplementary tables. Genes are given as human symbols even where the study used another organism, and not in the table's order.

Column: DataSheet1.DOCX-0-Protein
Caption: Click here for additional data file
Genes (128): ABRAXAS2, ACSF2, ACSL3, AFAP1L1, AGFG2, ALMS1, AMER1, ANXA4, AP2B1, APBB1, ARHGAP39, ASPSCR1, BCAR3, BCKDHA, BIRC6, BRCC3, C2CD3, CAPN15, CCDC14, CCNT1, CDK4, CEP131, CEP152, CEP164, CEP350, CEP85, CFAP36, CHAF1B, CLINT1, CNOT2, CYLD, DDI2, EIF4ENIF1, EPN2, EPN3, EPS15, EPS15L1, EXOSC3, FAM114A1, FAM114A2, FARP2, FRMD4A, FYTTD1, HADH, HAUS5, HAUS8, ITSN1, ITSN2, KIAA1328, KIF13A, MRPL13, MRPL53, MTBP, MYO6, N4BP1, N4BP3, NEDD1, NF2, NFATC3, NFKB1, NGLY1, NIPSNAP2, NOTCH1, NOTCH2, NSFL1C, NUBP1, NUP214, NUP35, NUP54, NUP88, NUP98, OFD1, OXCT1, PAN3, PARP4, PASK, PCM1, PDLIM4, PICALM, PIK3C2A, PKP4, PLEKHN1, POLD1, PON3, PRDX4, PRMT5, RABEP1, RABEP2, RACGAP1, RAD23B, RC3H1, RELA, RNF10, RPS6KC1, RUSC2, SART3, SF3A1, SH3BP4, SH3GLB1, SH3RF1, SIPA1L3, SQSTM1, STAM2, STN1, SWI5, TAB1, TAB2, TAB3, TBCD, TKFC, TNRC6B, TOM1, TOM1L2, TSG101, TULP3, UBA5, UBAP1, UBXN1, UBXN4, UHRF1, VCPIP1, VPS28, VPS37A, WDR47, WDR90, WRNIP1, XPC, ZKSCAN3

Column: DataSheet1.DOCX-1-Protein
Caption: Click here for additional data file
Genes (66): ACACA, ACAT2, AFAP1, ANKRD13A, AP1M1, ARFIP1, ATL3, ATP5F1D, BIRC6, BNIP3, C1orf198, CAV1, CAVIN1, CDC42, CLIC4, COX5A, COX5B, CRYAB, CTNND1, CUL4B, DDX21, DYNC1I2, DYNC1LI1, EHD2, EPB41L2, EPHA2, FBXO22, G6PD, GJA1, HECTD1, HERC4, HINT1, HMGCS1, HUWE1, IQGAP3, ITCH, KPNA2, KRT18, LIMA1, LMO7, MKI67, MVP, MYOF, NCEH1, NT5E, OPTN, PAPSS2, PCM1, PHPT1, PPFIBP1, PSMC4, RABEP2, RAI14, RANGAP1, SEPTIN11, SPART, STX4, SUCLA2, SYNE2, TAX1BP3, UAP1, UBA1, UBA6, USP5, VCP, ZNF185

Column: Table1.XLSX-UBD_tier_1_2-Protein
Caption: Click here for additional data file
Genes (74): ABRAXAS2, AFAP1L1, AGFG2, ALMS1, AMER1, APBB1, ARHGAP39, BCKDHA, BIRC6, C2CD3, CAPN15, CCDC14, CCNT1, CEP131, CEP152, CEP350, CEP85, CFAP36, CLINT1, CYLD, EIF4ENIF1, EPN2, EPN3, EPS15, EPS15L1, FAM114A2, FARP2, HAUS5, HAUS8, ITSN1, ITSN2, KIAA1328, MTBP, N4BP1, N4BP3, NEDD1, NF2, NIPSNAP2, NOTCH1, NOTCH2, NSFL1C, NUP214, NUP88, NUP98, OFD1, PARP4, PCM1, PICALM, PKP4, PLEKHN1, RABEP1, RABEP2, RAD23B, RELA, RPS6KC1, RUSC2, SH3BP4, SH3RF1, SIPA1L3, SQSTM1, STAM2, TAB1, TAB2, TAB3, TNRC6B, TOM1, TOM1L2, TSG101, VCPIP1, VPS28, VPS37A, WRNIP1, XPC, ZKSCAN3

Column: Table1.XLSX-UAP_tier_1_2-Protein
Caption: Click here for additional data file
Genes (119): ACACA, ACAT2, ACSF2, ACSL3, AFAP1, ANKRD13A, ANXA4, AP1M1, AP2B1, ARFIP1, ASPSCR1, ATL3, ATP5F1D, BCAR3, BIRC6, BNIP3, BRCC3, C1orf198, CAV1, CAVIN1, CDC42, CDK4, CEP164, CHAF1B, CLIC4, CNOT2, COX5A, COX5B, CRYAB, CTNND1, CUL4B, DDI2, DDX21, DYNC1I2, DYNC1LI1, EHD2, EPB41L2, EPHA2, EXOSC3, FAM114A1, FBXO22, FRMD4A, FYTTD1, G6PD, GJA1, HADH, HECTD1, HERC4, HINT1, HMGCS1, HUWE1, IQGAP3, ITCH, KIF13A, KPNA2, KRT18, LIMA1, LMO7, MKI67, MRPL13, MRPL53, MVP, MYO6, MYOF, NCEH1, NFATC3, NFKB1, NGLY1, NT5E, NUBP1, NUP35, NUP54, OPTN, OXCT1, PAN3, PAPSS2, PASK, PCM1, PDLIM4, PHPT1, PIK3C2A, POLD1, PON3, PPFIBP1, PRDX4, PRMT5, PSMC4, RABEP2, RACGAP1, RAI14, RANGAP1, RC3H1, RNF10, SART3, SF3A1, SH3GLB1, SPART, STN1, STX4, SUCLA2, SWI5, SYNE2, TAX1BP3, TBCD, TKFC, TULP3, UAP1, UBA1, UBA5, UBA6, UBAP1, UBXN1, UBXN4, UHRF1, USP5, VCP, WDR47, WDR90, ZNF185
